Gene lists read by software from the paper's tables and supplementary files (Rummagene). Names were converted to human gene symbols, whatever the organism studied; row order is not kept.

Genes (85): AURKB, HBD, CTSG, CLEC11A, LTB, NUSAP1, CKS2, CYTL1, LMO4, PCNA, CENPM, UBE2S, TM4SF1, FAM111A, RHEX, NRIP1, LSP1, AZU1, TMSB4X, AVP, GPX1, MDK, TCF4, HOPX, HGF, HELLS, TK1, SRGN, IGFBP7, HCST, TESC, TYMS, RAB32, UBE2C, GATA2, TMSB10, LYL1, S100A4, LY96, LYZ, H4C3, RPA3, NUCB2, FCER1A, NKG7, PRSS2, RNASE2, HMGB1, IGLL1, SOX4, GNG11, LY86, IFITM3, PRSS57, CST7, MPO, CLSPN, HMGB2, LGALS1, TUBA1B, GATA1, CORO1A, CD52, GMPR, CALR, S100A6, APLP2, CD74, H2AZ1, LST1, CKB, CKS1B, PRTN3, CPA3, NAA38, GLIPR1, RANBP1, TOP2A, GFI1B, TYROBP, DUT, CAT, MKI67, SERPINB1, MARCKSL1
Column: mmc2.xlsx-Data_Table_S1B-Top_Markers_in_the_Heatmap_from_top_to_bottom
Caption: (hereafter named high specificity [HS] or low specificity [LS], respectively) and tested by GUIDE-seq (**Data S1**)  Data S1. Related to Figures 1, 2, 3, 4, 5, 6, S1, S2, S3, S4, S5, and S6(A) GuideSeq (separate Excel file, first sheet). Full list of identified off-targets by Guide-seq in K562 cells edited with AAVS1 HS, IL2RG HS and LS RNP. (B) Top markers of the identified heatmaps (separate Excel file, second sheet). List of genes (from top to bottom) of the heatmap showed in Figures S2B, S2G, and 3C

Genes (94): TM4SF1, RAC1, CENPM, GLIPR1, SOX4, PCLAF, ENO1, CAPG, RAB32, CTSG, RPA3, DUT, CLSPN, GMPR, GPX1, PCNA, APLP2, SVIP, RPL12, GATA2, CST3, TUBA1B, IGFBP7, UBE2C, CPA3, LYL1, CD52, CKS1B, LMO4, HMGB2, MARCKSL1, ELP5, HPGDS, TMSB4X, MDK, UBE2S, DNAJC15, LGALS1, NUSAP1, TYROBP, NUCB2, MKI67, RAMP1, RBMX, EIF5A, PRSS2, GATA1, NAA38, HCST, FCER1A, RNASET2, HELLS, RPS26, TIMM10, LYZ, H4C3, SERPINB1, TK1, TCF4, H2AZ1, AZU1, CKS2, CKB, PRSS57, LSP1, RANBP1, MEF2C, TYMS, TESC, SIVA1, TMSB10, CLEC11A, TOP2A, LTB, SRGN, NKG7, NQO2, AURKB, PRTN3, CAT, LY96, SPINK2, CST7, S100A4, HGF, AVP, ELANE, IGLL1, CALR, LY86, NBEAL1, HBD, MPO, RNASE2
Column: mmc2.xlsx-Data_Table_S1B-Unnamed_1

Genes (102): CKB, GADD45A, TP53INP1, TIE1, OGT, CDKN1A, PPM1D, AEN, ASTN2, CYFIP2, TNFAIP3, ERF, DDX24, APOBEC3H, FDXR, PHPT1, TRIM22, IL2RG, PLEKHG3, BBC3, CCR7, SIPA1L2, FAM131B, BASP1, PGGHG, MARS2, MYO1E, DENND2D, INKA2, IQGAP3, SCHIP1, POC1A, NTN1, PTGFRN, MGAT3, IER5, SULF2, PIDD1, FAM111B, PRAG1, EDA2R, JUNB, POLH, BTG2, ACTA2, F5, CCNE2, KLHL33, TNFSF4, PLXNA2, TROAP, SLC66A1, BAX, AHRR, PLK2, TMT1A, MED12, TNFRSF10B, EPS8L2, FAM184A, CDT1, RPS27L, PLK3, TNFRSF10C, MFGE8, CTDP1, SESN2, TNFRSF10D, ARHGEF3, FLNC, TWF2, CXCR2, PHLDA3, ZMAT3, SPSB1, C11orf24, SIGLEC14, CSPG4, SMOX, REEP2, EPX, FAS, PACSIN3, MDM2, ADPRH, DDB2, GAS7, ABCA7, SESN1, XPC, RGS12, CCDC85B, BMP1, SDC1, VWCE, ADCY9, ULK1, PLXNB2, PLCD3, LRP1, PDGFRB, MEGF6
Column: mmc2.xlsx-Data_Table_S1B-Unnamed_2

Genes (102): CSF1R, SHH, RUNDC3B, STK11, MAP3K1, SUFU, ZMYM3, FLT4, FSTL5, KDM6A, PDGFRB, FGFR4, ALK, GNAS, MYD88, RPS6KB1, FGFR3, SHOC2, INPP4B, DDX3X, NF1, ABCC2, FGFR2, DPYD, SLC45A3, GSTP1, TET2, PTEN, SLC22A2, HRAS, CYP2D6, RARG, CYP2C9, IKZF1, CTNNB1, LAMA2, HNF1A, SMO, SNCAIP, AKT1, SPRED1, KDR, NPM1, SLCO1B1, ESR1, WT1, DDR1, CREBBP, TMPRSS2, NELL2, EZH2, SRC, MAP2K2, ABL2, CYP19A1, SMARCB1, UGT1A8, LTK, BRCA1, EGFR, CBL, GNA11, MYC, NRAS, CYP2C19, CEBPA, DDR2, RXRA, BRCA2, MTOR, MET, AKT2, ERBB4, SLC22A1, FLT1, CDKN2A, PDGFRA, SMARCA4, PTCH1, IDH2, PSMB5, ABL1, MST1R, CHD7, JAK1, PIK3CA, CYP2A7, NOTCH1, ERG, RAF1, APC, CYP2B6, HTR2B, ERBB3, TRRAP, FGFR1, SMAD4, PIK3R1, RET, FLT3, IL2RB, TYK2
Column: mmc4.xlsx-Variants-GENE; mmc4.xlsx-ChrPos-GENE; mmc4.xlsx-Donor-GENE; mmc4.xlsx-Experiment-GENE
Caption: S5F. None of the variants identified belonged to TP53 or was recurrent across donors (**Data S3**)  Data S3. Mutational Analysis, Related to Figure 5List of variants identified in HSPC edited in presence or absence of GSE56 from 3 independent donors

Genes (113): APOBEC3H, FANCD2, MORC4, PLK2, STK17A, CCR7, SIPA1L2, IQGAP3, ZNF93, SPAG5, CPE, TNFRSF10B, TRIAP1, RPS27L, CXCR2, TP53INP1, UBE2C, C11orf24, DENND2D, FLNC, PHLDA3, TOP2A, EDA2R, BRMS1L, ASCC3, SLC22A4, TGM5, TOB1, CDKN1A, SULF2, TRIM38, BTG2, PRR11, MAP2K6, DIXDC1, TRIM22, POLH, NACC2, FAS, PRKX, ADRB2, SIGLEC14, DRAM1, ATF3, CCNE2, SYTL2, CSPG4, XPC, PACSIN3, PRAG1, PTGFRN, SDC1, FAM111B, TNFSF9, SCHIP1, TNFSF4, REV3L, PHPT1, HFM1, DGKA, ZNF79, ARHGEF3, CENPW, ACTA2, PAQR4, PPP1R12C, PLCD3, TNFAIP3, SESN2, RNF19B, SLC8A1, PPM1D, MAMDC4, CMBL, RGS12, CD99, TNFRSF10D, TMT1A, SLC7A6, CEACAM1, ASTN2, MDM2, BAX, OSBPL3, XRCC2, VWCE, MFGE8, IER5, PLXNB2, DDB2, PDGFRB, INKA2, FHDC1, ZMAT3, GAS7, PLEKHG1, ADCY9, BBC3, CYFIP2, TIGAR, ITPR2, CKAP2L, PLK3, PLXNA2, CDC50A, SESN1, AEN, FDXR, MGAT3, EME1, PTPN14, H3C12, GADD45A
Column: mmc3.xlsx-Primitive_AAVS1_vs_-DSB-Gene
Caption: Data S2. RNA Sequencing, Related to Figures 3 and S3List of DEGs in primitive and progenitor subpopulations upon ZFN-mediated editing at IL2RG and AAVS1 target sites

Genes (35): ZNF79, INKA2, ACTA2, ATF3, MDM2, TNFSF4, ASTN2, GADD45A, BBC3, TNFAIP3, SCHIP1, PLK2, TNFRSF10B, FAS, PTGFRN, FDXR, SESN1, AEN, XPC, IL2RG, ZMAT3, APOBEC3H, CDKN1A, EDA2R, MED12, RPS27L, ZNF93, PHLDA3, TNFRSF10D, SNX12, PLXNA2, POLH, DDB2, BAX, BTG2
Column: mmc3.xlsx-Primitive_IL2RG_vs_-DSB-Gene
Caption: Data S2. RNA Sequencing, Related to Figures 3 and S3List of DEGs in primitive and progenitor subpopulations upon ZFN-mediated editing at IL2RG and AAVS1 target sites

Genes (88): LRP1, RPS27L, SIGLEC14, PRAG1, SIPA1L2, SMOX, MEGF6, TNFRSF10C, ADPRH, BTG2, CSPG4, PPM1D, CCNE2, MGAT3, TNFRSF10B, FAS, ZMAT3, ACTA2, TROAP, CYFIP2, PLK3, BBC3, FAM111B, SDC1, PIDD1, PLK2, SULF2, CDKN1A, BAX, PDGFRB, TNFSF4, CKB, NTN1, SESN1, KLHL33, EPS8L2, EPX, PGGHG, F5, SCHIP1, MARS2, CXCR2, TMT1A, IER5, TNFRSF10D, REEP2, PLXNB2, POC1A, FDXR, ABCA7, MYO1E, PLEKHG3, PTGFRN, C11orf24, ADCY9, VWCE, AHRR, DDB2, AEN, PACSIN3, PLXNA2, ULK1, PHPT1, GADD45A, GAS7, MFGE8, APOBEC3H, PLCD3, BMP1, FAM131B, TNFAIP3, ASTN2, FLNC, PHLDA3, TP53INP1, SESN2, CCR7, TRIM22, ARHGEF3, INKA2, EDA2R, SPSB1, RGS12, IQGAP3, POLH, DENND2D, MDM2, XPC
Column: mmc3.xlsx-Progenitors_AAVS1_vs_-DSB-Gene
Caption: Data S2. RNA Sequencing, Related to Figures 3 and S3List of DEGs in primitive and progenitor subpopulations upon ZFN-mediated editing at IL2RG and AAVS1 target sites

Genes (40): SESN2, CTDP1, BAX, BASP1, ASTN2, TNFRSF10D, AEN, BBC3, SDC1, GADD45A, PLK2, PHPT1, PHLDA3, EDA2R, SCHIP1, JUNB, OGT, TWF2, XPC, TIE1, ERF, ACTA2, DDX24, FDXR, CCR7, APOBEC3H, MEGF6, DDB2, VWCE, MED12, ZMAT3, SLC66A1, FAM184A, CCDC85B, CDT1, IL2RG, TNFRSF10B, CDKN1A, MDM2, PLXNA2
Column: mmc3.xlsx-Progenitors_IL2RG_vs_-DSB-Gene
Caption: Data S2. RNA Sequencing, Related to Figures 3 and S3List of DEGs in primitive and progenitor subpopulations upon ZFN-mediated editing at IL2RG and AAVS1 target sites

Paper: PMC6458988
